Paper: PMC11140278
Gene lists read by software from the paper's tables and supplementary files (Rummagene). Names were converted to human gene symbols, whatever the organism studied; row order is not kept.

Column: jmir_v26i1e53327_app2.pdf-3-Unnamed_0
Genes (9): FAU RPS21 RPS23 RPS24 RPS25 RPS26 RPS27 RPS28 RPS29
